Paper: PMC10531313
Gene lists read by software from the paper's tables and supplementary files (Rummagene). Names were converted to human gene symbols, whatever the organism studied; row order is not kept.

Column: genes-14-01766.nxml--Protein_Name
Caption: common partners (30/34; 88.23%), despite their variegated functional roles, was invariantly related to diseases (**Table 1**)  Function of a subset of CypA, dyskerin, and fibrillarin common interactors and their related diseases. Protein class (PC) accession number derived from the site http://www.panther.org (accessed on 7 July 2023). For proteins marked by the asterisk, PC was unavailable at that site and functional classification is in accordance with the uniprot.org site or the https://www.ncbi.nlm.nih.gov/gene (accessed on 7 July 2023) site. Associated diseases were derived from the www.genecards.org (accessed on 7 July 2023) siteARRB2BIRC3BTF3CITCOX15CUL3CUL7DDRGK1DLSTEFTUD2FANCD2 *G3BP1HSD17B10KIF14KIF20AKIF23MYCMYCNNPM1NR2C2NTRK1OBSL1 *PARK2 *PRC1RC3H1 *RECQL4RPL11SOAT1SRPK1 *
Genes (24): NPM1 BIRC3 KIF23 COX15 MYC ARRB2 CIT CUL7 EFTUD2 DDRGK1 CUL3 KIF20A KIF14 G3BP1 PRC1 NR2C2 BTF3 HSD17B10 SOAT1 RPL11 RECQL4 DLST NTRK1 MYCN
